Paper: PMC6212973
Gene lists read by software from the paper's tables and supplementary files (Rummagene). Names were converted to human gene symbols, whatever the organism studied; row order is not kept.

Column: ijms-19-03068.nxml--Gene
Caption: each reaction equaled 500 nM; primer sequences used in individual reactions are listed in **Table 1**  Sequences of primers used in qPCR. Sequences, amplicon length and accession numbers of the primer sets. LC3: microtubule associated protein 1 light chain 3 beta (MAP1LC3B); Beclin: beclin 1, autophagy related (BECN1); LAMP2: lysosomal-associated membrane protein 2; GADPH: Glyceraldehyde-3-Phosphate Dehydrogenase; CHOP: DNA damage inducible transcript 3 (DDIT3); PERK: eukaryotic translation initiation factor 2-α kinase 3; PARKIN: parkin ligase; p53: tumor suppressor p53; p21: Cyclin-dependent kinase inhibitor 1ALC3BeclinLAMP2GAPDHCHOPPERKPARKINp53p21
Genes (6): DDIT3, EIF2AK3, GAPDH, LAMP2, MAP1LC3A, TCEAL1
